Paper: PMC9636408 (part 1 of 3)
Gene lists read by software from the paper's tables and supplementary files (Rummagene). Names were converted to human gene symbols, whatever the organism studied; row order is not kept.

Column: 41467_2022_34395_MOESM2_ESM.xlsx-supplementary_data_2-Unnamed_3
Caption: profile the TME landscape of solid cancers, we compiled a single-cell transcriptional atlas in **1**  Supplementary Data 1-10
Genes (30): AEBP1, ASPN, BGN, CALD1, COL10A1, COL11A1, COL12A1, COL1A1, COL1A2, COL3A1, COL5A1, COL5A2, COL6A1, COL6A2, COL6A3, CTHRC1, CTSK, CXCL14, FN1, LUM, MMP11, MMP2, POSTN, RARRES2, SFRP2, SFRP4, SPARC, TAGLN, THBS2, VCAN

Column: 41467_2022_34395_MOESM2_ESM.xlsx-supplementary_data_2-Unnamed_6
Caption: profile the TME landscape of solid cancers, we compiled a single-cell transcriptional atlas in **1**  Supplementary Data 1-10
Genes (27): ADH1B, APOD, C1R, C1S, C3, C7, CCDC80, CCL2, CFD, CXCL12, CXCL8, DCN, EFEMP1, FBLN1, GPX3, LUM, MFAP4, MGP, MT2A, NNMT, PLA2G2A, RARRES2, SERPINF1, SERPING1, SOD2, SPARC, TIMP1

Column: 41467_2022_34395_MOESM2_ESM.xlsx-supplementary_data_2-Unnamed_9
Caption: profile the TME landscape of solid cancers, we compiled a single-cell transcriptional atlas in **1**  Supplementary Data 1-10
Genes (30): ADH1B, APOD, C1R, C1S, C3, C7, CCDC80, CCN1, CCN2, CFD, COL1A2, COL3A1, COL6A2, DCN, DPT, FBLN1, GSN, IGFBP5, IGFBP6, LUM, MFAP4, MGP, MMP2, PCOLCE, PLAC9, PTGDS, RARRES2, SERPINF1, SFRP2, SFRP4

Column: 41467_2022_34395_MOESM2_ESM.xlsx-supplementary_data_2-Unnamed_12
Caption: profile the TME landscape of solid cancers, we compiled a single-cell transcriptional atlas in **1**  Supplementary Data 1-10
Genes (26): ADH1B, APOD, C1R, C1S, C3, C7, CCDC80, CCL2, CXCL12, CXCL8, DCN, EFEMP1, GEM, HMOX1, IGFBP5, IGFBP6, LUM, MFAP4, MGP, NNMT, PLA2G2A, RARRES2, SERPINF1, SERPING1, SOD2, TIMP1

Column: 41467_2022_34395_MOESM2_ESM.xlsx-supplementary_data_2-Unnamed_15
Caption: profile the TME landscape of solid cancers, we compiled a single-cell transcriptional atlas in **1**  Supplementary Data 1-10
Genes (30): A2M, C11orf96, CALD1, CLDN5, COL4A1, COL4A2, COXFA4L2, CRIP2, FLT1, GNG11, HIGD1B, HSPG2, IGFBP3, IGFBP7, INSR, MYL9, NHERF2, PLPP1, PLPP3, PLVAP, RAMP2, RGCC, RGS5, SPARC, SPARCL1, SPRY1, STC1, TCF4, TIMP3, VWF

Column: 41467_2022_34395_MOESM2_ESM.xlsx-supplementary_data_2-Unnamed_18
Caption: profile the TME landscape of solid cancers, we compiled a single-cell transcriptional atlas in **1**  Supplementary Data 1-10
Genes (30): ABCA8, ALDH1A1, AP1S2, CD9, CDH19, CLU, CNN3, CRYAB, FXYD1, GPM6B, GPR155, LGI4, MAL, MATN2, MIA, MPZ, MYOT, NDRG2, NRXN1, PLP1, PMP22, PRNP, S100B, SCN7A, SEMA3B, SPARC, TMEM176A, TMEM176B, TPPP3, TUBA1A

Column: 41467_2022_34395_MOESM2_ESM.xlsx-supplementary_data_2-Unnamed_21
Caption: profile the TME landscape of solid cancers, we compiled a single-cell transcriptional atlas in **1**  Supplementary Data 1-10
Genes (30): ACTA2, ADAMTS1, ADAMTS4, BGN, CALD1, CAVIN3, CD163, COL4A1, COL4A2, COX4I2, COXFA4L2, CRISPLD2, FRZB, GJA4, HIGD1B, LHFPL6, MAP1B, MCAM, MYL9, MYLK, NOTCH3, PDGFRB, PLAC9, PPP1R14A, RGS5, SPARCL1, STEAP4, SYNPO2, TAGLN, TPM2

Column: 41467_2022_34395_MOESM2_ESM.xlsx-supplementary_data_2-Unnamed_24
Caption: profile the TME landscape of solid cancers, we compiled a single-cell transcriptional atlas in **1**  Supplementary Data 1-10
Genes (28): CCL3, CCL4, CCL4L2, CCL5, CD2, CD247, CD3D, CD7, CMC1, CORO1A, CST7, CTSW, FGFBP2, GNLY, GZMA, GZMB, GZMH, GZMM, HCST, HOPX, IL32, KLRB1, KLRD1, KLRF1, NKG7, PRF1, RAC2, XCL2

Column: 41467_2022_34395_MOESM2_ESM.xlsx-supplementary_data_2-Unnamed_27
Caption: profile the TME landscape of solid cancers, we compiled a single-cell transcriptional atlas in **1**  Supplementary Data 1-10
Genes (28): ARHGDIB, BATF, BTG1, CD2, CD27, CD3D, CD3E, CD3G, CD52, CD7, CORO1A, CXCR4, FXYD5, IL2RG, IL32, IL7R, KLRB1, LAT, LCK, LTB, NCOR2, PTPRC, RAC2, SARAF, SPOCK2, TNFRSF18, TNFRSF4, ZFP36L2

Column: 41467_2022_34395_MOESM2_ESM.xlsx-supplementary_data_2-Unnamed_30
Caption: profile the TME landscape of solid cancers, we compiled a single-cell transcriptional atlas in **1**  Supplementary Data 1-10
Genes (28): CCL4, CCL4L2, CCL5, CD2, CD3D, CD3E, CD3G, CD69, CD7, CD8A, CD8B, CORO1A, CST7, CTSW, CXCR4, DUSP2, GZMA, GZMB, GZMH, GZMK, HCST, IFNG, IL32, KLRB1, NCOR2, NKG7, PTPRC, XCL2

Column: 41467_2022_34395_MOESM2_ESM.xlsx-supplementary_data_2-Unnamed_33
Caption: profile the TME landscape of solid cancers, we compiled a single-cell transcriptional atlas in **1**  Supplementary Data 1-10
Genes (28): BTG1, CCL4, CCL4L2, CCL5, CD2, CD3D, CD3E, CD69, CD7, CD8A, CD8B, CMC1, CST7, CTSW, CXCR4, DUSP2, GZMA, GZMB, GZMH, GZMK, HCST, IL32, KLRB1, KLRD1, NCOR2, NKG7, PTPRC, RGS1

Column: 41467_2022_34395_MOESM2_ESM.xlsx-supplementary_data_2-Unnamed_36
Caption: profile the TME landscape of solid cancers, we compiled a single-cell transcriptional atlas in **1**  Supplementary Data 1-10
Genes (29): ADAM28, BANK1, CD19, CD37, CD52, CD74, CD79A, CD79B, CD83, CORO1A, CXCR4, FCRLA, HLA-DPA1, HLA-DPB1, HLA-DQA1, HLA-DQB1, HLA-DRA, HLA-DRB1, IRF8, LAPTM5, LIMD2, LTB, LY9, MEF2C, MS4A1, POU2F2, SMIM14, TNFRSF13C, VPREB3

Column: 41467_2022_34395_MOESM2_ESM.xlsx-supplementary_data_2-Unnamed_39
Caption: profile the TME landscape of solid cancers, we compiled a single-cell transcriptional atlas in **1**  Supplementary Data 1-10
Genes (28): ACAP1, BTG1, CD2, CD27, CD3D, CD3E, CD52, CD69, CD7, CORO1A, CXCR4, CYTIP, FXYD5, IL2RG, IL32, IL7R, KLRB1, LCK, LEPROTL1, LTB, NCOR2, PIK3IP1, PTPRC, RORA, SARAF, SPOCK2, TSC22D3, ZFP36L2

Column: 41467_2022_34395_MOESM2_ESM.xlsx-supplementary_data_2-Unnamed_42
Caption: profile the TME landscape of solid cancers, we compiled a single-cell transcriptional atlas in **1**  Supplementary Data 1-10
Genes (28): B2M, CD2, CD3D, CD69, CXCR4, CYCS, DDX18, FAM133B, IL7R, NCOR2, RPL21, RPL30, RPS14, RPS15A, RPS19, RPS27, RPS27A, RPS29, RPS3, RSRC2, SF3B1, SFPQ, SRSF11, TAF1D, TAF7, TCP1, TRA2B, YWHAB

Column: 41467_2022_34395_MOESM2_ESM.xlsx-supplementary_data_2-Unnamed_45
Caption: profile the TME landscape of solid cancers, we compiled a single-cell transcriptional atlas in **1**  Supplementary Data 1-10
Genes (28): BTG1, CCL5, CD2, CD3D, CD3E, CD69, CD7, CLEC2D, CREM, CST7, CXCR4, DUSP2, FYN, IL32, IL7R, ISG20, KLRB1, MT1E, MT1F, MT1X, MT2A, NCOR2, PTPRC, RGS1, SPOCK2, TNFAIP3, YPEL5, ZNF331

Column: 41467_2022_34395_MOESM2_ESM.xlsx-supplementary_data_2-Unnamed_48
Caption: profile the TME landscape of solid cancers, we compiled a single-cell transcriptional atlas in **1**  Supplementary Data 1-10
Genes (27): ACAP1, BTG1, CCL4, CCL4L2, CCL5, CD2, CD3D, CD3E, CD52, CD69, CD7, CD8A, CST7, CTSW, CXCR4, GZMA, GZMB, GZMH, GZMK, HCST, IL32, NCOR2, NKG7, PTPRC, RGS1, SRGN, TSC22D3

Column: 41467_2022_34395_MOESM2_ESM.xlsx-supplementary_data_2-Unnamed_51
Caption: profile the TME landscape of solid cancers, we compiled a single-cell transcriptional atlas in **1**  Supplementary Data 1-10
Genes (29): AIF1, BCL2A1, C5AR1, CCL3, CD14, CSTA, CTSS, CXCL2, CXCL3, CXCL8, EREG, FCER1G, FCN1, FPR1, G0S2, IL1B, LST1, LYZ, MNDA, NAMPT, PLAUR, RGS2, S100A12, S100A8, S100A9, SOD2, SRGN, TYROBP, VCAN

Column: 41467_2022_34395_MOESM2_ESM.xlsx-supplementary_data_2-Unnamed_54
Caption: profile the TME landscape of solid cancers, we compiled a single-cell transcriptional atlas in **1**  Supplementary Data 1-10
Genes (30): ACP5, AIF1, APOC1, APOE, C1QA, C1QB, C1QC, CAPG, CCL18, CD14, CD68, CSTB, CTSB, CTSD, CTSL, CTSZ, FCER1G, FTL, GLUL, GPNMB, GRN, HLA-DQA1, HLA-DRA, LGMN, PSAP, RNASE1, SPP1, TREM2, TYMP, TYROBP

Column: 41467_2022_34395_MOESM2_ESM.xlsx-supplementary_data_2-Unnamed_57
Caption: profile the TME landscape of solid cancers, we compiled a single-cell transcriptional atlas in **1**  Supplementary Data 1-10
Genes (30): ACP5, ALDH2, ALOX5AP, APOC1, C1QA, C1QB, C1QC, CCL18, CD68, CTSD, FABP4, FBP1, FCER1G, FTH1, FTL, GCHFR, GRN, HLA-DRA, LGALS3, MARCO, MCEMP1, MRC1, MS4A7, MSR1, RETN, SERPINA1, SPI1, TREM1, TYROBP, VSIG4

Column: 41467_2022_34395_MOESM2_ESM.xlsx-supplementary_data_2-Unnamed_60
Caption: profile the TME landscape of solid cancers, we compiled a single-cell transcriptional atlas in **1**  Supplementary Data 1-10
Genes (30): AIF1, C1orf162, CD1C, CD74, CD83, CLEC10A, CPVL, CST3, FCER1A, FCER1G, FGL2, G0S2, GPR183, HLA-DMA, HLA-DMB, HLA-DPA1, HLA-DPB1, HLA-DQA1, HLA-DQA2, HLA-DQB1, HLA-DRA, HLA-DRB1, HLA-DRB5, LGALS2, LST1, MS4A6A, RGS1, RGS2, RNASE6, TYROBP

Column: 41467_2022_34395_MOESM2_ESM.xlsx-supplementary_data_2-Unnamed_63
Caption: profile the TME landscape of solid cancers, we compiled a single-cell transcriptional atlas in **1**  Supplementary Data 1-10
Genes (30): AIF1, APOE, C1QA, C1QB, C1QC, CCL3, CCL4L2, CD14, CD163, CD74, CTSB, FCER1G, FCGR3A, FOLR2, FTL, HLA-DPA1, HLA-DPB1, HLA-DQA1, HLA-DRA, HLA-DRB1, LGMN, LIPA, MARCO, MS4A4A, MS4A6A, MS4A7, SELENOP, SLC40A1, TYROBP, VSIG4

Column: 41467_2022_34395_MOESM2_ESM.xlsx-supplementary_data_2-Unnamed_66
Caption: profile the TME landscape of solid cancers, we compiled a single-cell transcriptional atlas in **1**  Supplementary Data 1-10
Genes (29): ACSL4, AREG, BIRC3, CD69, CPA3, CTSG, FOSB, GATA2, GLUL, HDC, HPGD, HPGDS, IL33R, KIT, LMNA, LTC4S, MS4A2, NFKBIA, PTGS2, RGS1, RGS13, RGS2, RHEX, SAMSN1, SLC18A2, SRGN, TPSAB1, TPSB2, VWA5A

Column: 41467_2022_34395_MOESM2_ESM.xlsx-supplementary_data_2-Unnamed_69
Caption: profile the TME landscape of solid cancers, we compiled a single-cell transcriptional atlas in **1**  Supplementary Data 1-10
Genes (30): ALOX5AP, BCL11A, C12orf75, CCDC50, CD74, CLIC3, CXCR3, GPR183, GZMB, IRF4, IRF7, IRF8, ITM2C, LDLRAD4, LILRA4, LTB, MPEG1, PLAC8, PLD4, PPP1R14B, PTGDS, RGS2, RNASE6, SCT, SEC61B, SELL, SPIB, TCF4, TCL1A, TSPAN13

Column: 41467_2022_34395_MOESM2_ESM.xlsx-supplementary_data_2-Unnamed_72
Caption: profile the TME landscape of solid cancers, we compiled a single-cell transcriptional atlas in **1**  Supplementary Data 1-10
Genes (30): ACKR1, AQP1, CD93, CLDN5, CLEC14A, COL15A1, COL4A1, COL4A2, CRIP2, EGFL7, ENG, FLT1, GNG11, HSPG2, IFI27, IGFBP3, IGFBP7, INSR, NHERF2, PECAM1, PLVAP, RAMP2, RAMP3, SELE, SPARCL1, SPRY1, STC1, TCF4, TM4SF1, VWF

Column: 41467_2022_34395_MOESM2_ESM.xlsx-supplementary_data_2-Unnamed_75
Caption: profile the TME landscape of solid cancers, we compiled a single-cell transcriptional atlas in **1**  Supplementary Data 1-10
Genes (27): A2M, AQP1, CAV1, CCL2, CLDN5, EMP1, ENG, EPAS1, FCN3, FOS, GNG11, HES1, HLA-E, ID3, IFI27, IFITM2, IFITM3, IGFBP4, PECAM1, RAMP2, RNASE1, SELENOP, SPARC, SPARCL1, TGFBR2, TIMP3, TM4SF1

Column: 41467_2022_34395_MOESM2_ESM.xlsx-supplementary_data_2-Unnamed_78
Caption: profile the TME landscape of solid cancers, we compiled a single-cell transcriptional atlas in **1**  Supplementary Data 1-10
Genes (30): APOLD1, CA4, CAVIN2, CD320, CD36, EPAS1, FABP5, FLT1, GNG11, GSN, HYAL2, IFI27, LIFR, MT1M, MT1X, MT2A, NHERF2, PLPP1, PLVAP, RAMP2, RAMP3, RBP7, RGCC, SLCO2A1, SPARCL1, SPRY1, STC1, TIMP3, TMEM88, VWF

Column: 41467_2022_34395_MOESM2_ESM.xlsx-supplementary_data_2-Unnamed_81
Caption: profile the TME landscape of solid cancers, we compiled a single-cell transcriptional atlas in **1**  Supplementary Data 1-10
Genes (27): A2M, AQP1, CAPZA2, DDX21, DHRS7, EIF4G2, EPAS1, GNG11, IFI27, IFITM3, IGFBP7, MGP, MGST3, MT2A, NDUFA12, PLVAP, RAMP2, SEC11C, SFPQ, SPARC, SPARCL1, SPRY1, SRSF11, TIMP3, TRA2B, VMP1, YWHAE

Column: 41467_2022_34395_MOESM2_ESM.xlsx-supplementary_data_2-Unnamed_84
Caption: profile the TME landscape of solid cancers, we compiled a single-cell transcriptional atlas in **1**  Supplementary Data 1-10
Genes (25): ANKRD28, CD79A, DERL3, FABP1, FCRL5, FKBP11, FKBP2, HERPUD1, HSP90B1, ITM2C, JCHAIN, MZB1, PIM2, PRDX4, RGS1, SDF2L1, SEC11C, SELENOS, SPCS2, SPCS3, SSR4, TENT5C, TNFRSF17, UBE2J1, XBP1

Column: 41467_2022_34395_MOESM2_ESM.xlsx-supplementary_data_2-Unnamed_87
Caption: profile the TME landscape of solid cancers, we compiled a single-cell transcriptional atlas in **1**  Supplementary Data 1-10
Genes (28): CBX3, COX6C, DAZAP2, DBI, DDX21, DHRS7, EIF4G2, EIF5B, GTF3C6, HNRNPD, HNRNPK, LSM3, LSM5, NDUFA6, NDUFB1, NDUFB3, NDUFB6, NDUFS5, NUCLEOLIN, PET100, RBIS, RBM8A, SLIRP, SNRPD1, SNRPD3, SNRPE, SNRPF, SRP9

Column: 41467_2022_34395_MOESM2_ESM.xlsx-supplementary_data_2-Unnamed_90
Caption: profile the TME landscape of solid cancers, we compiled a single-cell transcriptional atlas in **1**  Supplementary Data 1-10
Genes (23): CD27, CD79A, DERL3, FABP1, FKBP11, FKBP2, HERPUD1, HSP90B1, IGLL5, ITM2C, JCHAIN, MZB1, PIM2, PRDX4, RGS1, SDF2L1, SEC11C, SELENOS, SPCS2, SSR4, TNFRSF17, UBE2J1, XBP1

Column: 41467_2022_34395_MOESM2_ESM.xlsx-supplementary_data_2-Unnamed_93
Caption: profile the TME landscape of solid cancers, we compiled a single-cell transcriptional atlas in **1**  Supplementary Data 1-10
Genes (21): CD38, CD79A, DERL3, FCRL5, FKBP11, FKBP2, HERPUD1, HSP90B1, ITM2C, JCHAIN, JSRP1, MZB1, PIM2, POU2AF1, PRDX4, SDF2L1, SEC11C, SPCS3, SSR4, TNFRSF17, XBP1

Column: 41467_2022_34395_MOESM2_ESM.xlsx-supplementary_data_2-Unnamed_96
Caption: profile the TME landscape of solid cancers, we compiled a single-cell transcriptional atlas in **1**  Supplementary Data 1-10
Genes (25): ALDOA, ATP5F1E, CACYBP, COX6C, CYCS, DNAJA1, DNAJB1, HSPD1, JCHAIN, LEPROTL1, MT-ND4L, MYDGF, PDIA6, PPIB, PRDX2, RGS1, RPS27, SEC61B, SEC61G, SLC25A5, SPCS1, SSR3, SSR4, XBP1, YPEL5

Column: 41467_2022_34395_MOESM2_ESM.xlsx-supplementary_data_2-Unnamed_99
Caption: profile the TME landscape of solid cancers, we compiled a single-cell transcriptional atlas in **1**  Supplementary Data 1-10
Genes (20): CD38, CD79A, DERL3, FCRL5, FKBP11, FKBP2, HERPUD1, HSP90B1, IGLL5, ITM2C, JCHAIN, JSRP1, MZB1, PIM2, PRDX4, SDF2L1, SEC11C, SPCS3, SSR4, XBP1

Column: 41467_2022_34395_MOESM2_ESM.xlsx-supplementary_data_4-Supplementary_data_file_4_The_top_differentially_expressed_genes_in_each_epithelia_cluster
Caption: profile the TME landscape of solid cancers, we compiled a single-cell transcriptional atlas in **1**  Supplementary Data 1-10
Genes (28): APLP2, ATP1B1, CLDN3, CLIC3, CLU, CRYAB, CST6, CTSB, DAPK2, ECRG4, EPCAM, FN1, GPX3, HOPX, LMO3, MGST1, NPC2, PCP4, PDLIM4, PLPP3, S100A1, S100A13, S100A6, SARAF, SERPINA1, SF3B6, SLC34A2, TG

Column: 41467_2022_34395_MOESM2_ESM.xlsx-supplementary_data_4-Unnamed_3
Caption: profile the TME landscape of solid cancers, we compiled a single-cell transcriptional atlas in **1**  Supplementary Data 1-10
Genes (29): AMBP, ANXA4, ATP1A1, ATP1B1, BEX1, C12orf75, CCN2, CCND1, CFTR, CITED4, CLDN10, CLU, DEFB1, FXYD2, GATM, GMNN, INS, LEFTY1, MT1F, RBP1, SCTR, SERPINA5, SFRP5, SH3YL1, SLC3A1, SLC4A4, SOD3, SORBS2, UGT2A3

Column: 41467_2022_34395_MOESM2_ESM.xlsx-supplementary_data_4-Unnamed_6
Caption: profile the TME landscape of solid cancers, we compiled a single-cell transcriptional atlas in **1**  Supplementary Data 1-10
Genes (29): ADIRF, AKR1C2, C19orf33, CCND1, CCT2, CLDN4, CSTB, ELF3, FXYD3, GDF15, HSPB1, IRS2, KRT17, KRT18, KRT19, KRT6A, KRT7, KRT8, LY6D, PHLDA2, PSCA, S100A2, S100P, SFN, SNCG, SYT8, TACSTD2, WFDC2, YEATS4

Column: 41467_2022_34395_MOESM2_ESM.xlsx-supplementary_data_4-Unnamed_9
Caption: profile the TME landscape of solid cancers, we compiled a single-cell transcriptional atlas in **1**  Supplementary Data 1-10
Genes (30): AGR2, C19orf33, CEACAM6, CLDN18, CTSE, CYSTM1, ELF3, FXYD3, GPX2, KRT19, KRT8, LCN2, LGALS4, LSR, MMP7, MUC1, OLFM4, PDZK1IP1, PIGR, REG4, S100A6, S100P, SMIM22, SPINK1, SPINT2, TFF1, TFF2, TFF3, TMC5, TSPAN8

Column: 41467_2022_34395_MOESM2_ESM.xlsx-supplementary_data_4-Unnamed_12
Caption: profile the TME landscape of solid cancers, we compiled a single-cell transcriptional atlas in **1**  Supplementary Data 1-10
Genes (30): ALDOA, ARHGEF15, BEX3, CD24, CKS1B, COX6C, CRABP2, ELF3, GAPDH, GSTP1, H3-3A, HMGB3, KRT18, KRT19, KRT7, KRT8, MARCKSL1, MDK, MIF, MT-ATP8, PERP, PPDPF, RBP1, S100A1, SNRPE, SOX4, SRP9, STMN1, TUBB, WFDC2

Column: 41467_2022_34395_MOESM2_ESM.xlsx-supplementary_data_4-Unnamed_15
Caption: profile the TME landscape of solid cancers, we compiled a single-cell transcriptional atlas in **1**  Supplementary Data 1-10
Genes (27): ABCC4, ACP3, AZGP1, FOLH1, GDF15, H2AJ, IGF1, KLK2, KLK3, KLK4, LRRC26, MESP1, MPC2, MSMB, NKX3-1, NPY, PDLIM5, RDH11, SLC45A3, SMS, SORD, SPON2, STEAP2, TMPRSS2, TRPM4, TRPM8, TSPAN1

Column: 41467_2022_34395_MOESM2_ESM.xlsx-supplementary_data_4-Unnamed_18
Caption: profile the TME landscape of solid cancers, we compiled a single-cell transcriptional atlas in **1**  Supplementary Data 1-10
Genes (30): AGR2, C19orf33, CEACAM5, CLDN3, CLDN7, COXFA4L3, EPCAM, FABP1, FXYD3, GPX2, IFI27, KRT18, KRT19, KRT20, KRT8, LCN2, LGALS3, LGALS4, MUC13, PCK1, PHGR1, PIGR, PRAP1, REG4, S100A14, S100A6, S100P, SMIM22, TFF3, TSPAN8

Column: 41467_2022_34395_MOESM2_ESM.xlsx-supplementary_data_4-Unnamed_21
Caption: profile the TME landscape of solid cancers, we compiled a single-cell transcriptional atlas in **1**  Supplementary Data 1-10
Genes (30): AGR2, ALDH1A1, ANXA10, AZGP1, CA2, CD24, CLDN18, CXCL17, CYSTM1, GKN1, LIPF, LYZ, MT1E, MT1G, MUC1, MUC5AC, MUC6, PGA3, PGA5, PGC, PIGR, PSCA, RNASE1, S100P, SMIM22, SPINK1, TFF1, TFF2, TSPAN8, VSIG2

Column: 41467_2022_34395_MOESM2_ESM.xlsx-supplementary_data_4-Unnamed_24
Caption: profile the TME landscape of solid cancers, we compiled a single-cell transcriptional atlas in **1**  Supplementary Data 1-10
Genes (27): AGR2, CD24, CHMP4B, CIB1, CLDN4, CYC1, DYNLRB1, FXYD3, KRT18, KRT19, KRT8, LAMTOR5, LSM3, MEAF6, NDUFA12, NDUFAB1, NDUFB7, NDUFC2, NHP2, PET100, PHGR1, PSMB5, REEP5, SCP2, TFF3, TMEM14B, TMEM14C

Column: 41467_2022_34395_MOESM2_ESM.xlsx-supplementary_data_4-Unnamed_27
Caption: profile the TME landscape of solid cancers, we compiled a single-cell transcriptional atlas in **1**  Supplementary Data 1-10
Genes (24): ASAH1, AZGP1, CLDN4, COX6C, CRYAB, EFNA1, GJA1, GPX3, ID4, IYD, MT-ATP8, MT-ND4L, MT1E, MT1F, MT1G, MT1X, PCP4, PEBP1, SDC2, SLC26A7, SLC39A6, TFF3, TG, TPO

Column: 41467_2022_34395_MOESM2_ESM.xlsx-supplementary_data_4-Unnamed_30
Caption: profile the TME landscape of solid cancers, we compiled a single-cell transcriptional atlas in **1**  Supplementary Data 1-10
Genes (30): ABCA3, AQP4, C16orf89, C4BPA, CLDN18, CTSH, CXCL17, CYB5A, DHCR24, LAMP3, LPCAT1, LRRK2, MUC1, NAPSA, NPC2, RNASE1, SCD, SCGB1A1, SCGB3A2, SELENBP1, SFTA2, SFTPA1, SFTPA2, SFTPB, SFTPC, SFTPD, SLC34A2, SLPI, STEAP4, SUSD2

Column: 41467_2022_34395_MOESM2_ESM.xlsx-supplementary_data_4-Unnamed_33
Caption: profile the TME landscape of solid cancers, we compiled a single-cell transcriptional atlas in **1**  Supplementary Data 1-10
Genes (29): AGR3, AK1, C16orf89, C4BPA, CTSH, CXCL17, CYB5A, ELSPBP1, FOLR1, HOPX, LPCAT1, MUC1, NAPSA, NPC2, PIGR, RNASE1, SCGB1A1, SCGB3A1, SCGB3A2, SFTA2, SFTPA1, SFTPA2, SFTPB, SFTPC, SFTPD, SLC34A2, SLPI, TCIM, WFDC2

Column: 41467_2022_34395_MOESM2_ESM.xlsx-supplementary_data_4-Unnamed_36
Caption: profile the TME landscape of solid cancers, we compiled a single-cell transcriptional atlas in **1**  Supplementary Data 1-10
Genes (30): AKR1C3, ANXA4, BICC1, CAPS, CLU, CP, CXCL1, CXCL6, DCDC2, DEFB1, FGG, GC, HSD17B11, ITGB1, ITIH5, KRT18, KRT23, KRT7, KRT8, MMP7, MPST, RBP1, RPL7, S100A1, SERPINA1, SLPI, TM4SF4, TNFRSF12A, VTN, WFDC2

Column: 41467_2022_34395_MOESM2_ESM.xlsx-supplementary_data_4-Unnamed_39
Caption: profile the TME landscape of solid cancers, we compiled a single-cell transcriptional atlas in **1**  Supplementary Data 1-10
Genes (31): ADIRF, AKR1C3, AQP3, BEX3, CRTAC1, CST1, DHRS2, FABP4, FABP5, FAM162A, FXYD3, GDF15, GPR15LG, GSTM3, ID1, KRT13, KRT17, KRT19, KRT7, LCN15, LDHB, LY6D, NPAT, PLA2G2A, PSCA, S100A2, S100P, SFN, SNCG, SPINK5, TSPAN1

Column: 41467_2022_34395_MOESM2_ESM.xlsx-supplementary_data_4-Unnamed_42
Caption: profile the TME landscape of solid cancers, we compiled a single-cell transcriptional atlas in **1**  Supplementary Data 1-10
Genes (30): AMY2A, AMY2B, CEL, CELA2A, CELA2B, CELA3A, CELA3B, CLPS, CPA1, CPA2, CPB1, CTRB1, CTRB2, CTRC, GATM, GP2, INS, KLK1, PLA2G1B, PNLIP, PNLIPRP1, PRSS1, PRSS2, PRSS3, REG1A, REG1B, REG3A, REG3G, SPINK1, SYCN
